Paper: PMC9133307
Source: Rummagene, which extracts columns of genes from supplementary tables. Genes are given as human symbols even where the study used another organism, and not in the table's order.

Column: main.nxml--Gene
Caption: Fig. 5, direct Sanger sequencing can identify the disease-specific gene assessed by above-mentioned approach [**Table 1**]  Clinical, biochemical, and genetic characteristics of inherited disorders of renal hypomagnesemiaCASRCLDN16, CLDN19CLCNKBBSNDCLCNKACLCNKBRRAGDHNF1BKCNJ10PCBD1SLC12A3FXYD2ATP1A1CNNM2FAM111AKCNA1TRPM6EGFEGFRMT-TI, MT-TFSARS2Mitochondrial deletionKCNJ16
Genes (18): ATP1A1, BSND, CASR, CLCNKB, CNNM2, EGF, EGFR, FAM111A, FXYD2, HNF1B, KCNA1, KCNJ10, KCNJ16, PCBD1, RRAGD, SARS2, SLC12A3, TRPM6
